Paper: PMC5547890
Source: Rummagene, which extracts columns of genes from supplementary tables. Genes are given as human symbols even where the study used another organism, and not in the table's order.

Column: main.nxml--Unnamed_0
Caption: of the internal control (glyceraldehyde-3-phosphate dehydrogenase). Primers used in this study are shown in **Table 1**  PrimersGAPDHCTGFTGFBSMAD3COL1A1COL3A1Cx43
Genes (6): CCN2 COL1A1 COL3A1 GAPDH SMAD3 TGFB1
